Paper: PMC9852337
Gene lists read by software from the paper's tables and supplementary files (Rummagene). Names were converted to human gene symbols, whatever the organism studied; row order is not kept.

Column: Table1.xlsx-S2-Table_S2_Summary_of_12_recognized_cuproptosis-related_genes
Genes (12): ATP7A, ATP7B, DBT, DLAT, DLD, DLST, FDX1, LIAS, LIPT1, PDHA1, PDHB, SLC31A1

Column: Table1.xlsx-S3-Table_S3_The_primer_sequences_for_qRT-PCR
Genes (8): CA8, CTSV, ENTPD2, GAPDH, NPTX1, RGS4, SLC25A15, SYT13

Column: Table1.xlsx-S8-Table_S8_Prognostic_analysis_of_304_subtype-related_genes_using_a_univariate_Cox_regression_model
Genes (298): ACTA2, ACTG2, ADAMTS8, ADCY5, AGMAT, AGTR1, AHCYL2, AHNAK2, AIFM1, AKAP12, ALDH3A1, ANGPTL1, ANO9, AOC3, APOA1, APOD, ARHGEF25, ARHGEF38, ARHGEF5, ARL4D, ARMCX1, ASB5, ASCL2, ASF1B, ASPN, ATP8B1, B4GALNT3, BARX1, BCHE, BCL2L14, BDH1, BEX4, BHMT2, BOC, BRI3BP, BRIP1, BSPRY, C14orf132, C1QTNF2, C1QTNF3, C7, C8orf88, CA8, CA9, CALD1, CALML4, CAND2, CAP2, CAPN15, CARTPT, CASP7, CASQ2, CAV1, CCDC80, CCL2, CDC25A, CDC42EP3, CDO1, CES3, CFL2, CHDH, CHRDL1, CHRDL2, CHRNA3, CILP, CKAP2, CLCN2, CLIP3, CLMP, CLUH, CNN1, CNTN1, COLEC12, COPZ2, COX7A1, CPE, CPXM2, CRLF1, CRYAB, CTF1, CTSV, CYP1B1, CYP4F12, CYS1, DACT3, DCLK1, DDAH1, DDR2, DEGS2, DES, DNAJB5, DPYSL3, E2F2, E2F8, EFEMP1, ELAPOR1, EMP3, ENTPD2, EPB41, EPHX2, ERCC6L, ESCO2, ESRRA, EZH2, F13A1, FABP4, FAM229B, FAM3D, FANCA, FBLN1, FBXO32, FCGBP, FEN1, FERMT2, FGF10, FGF2, FGF7, FHL1, FLNA, FLNC, FOXP2, FRZB, FUT2, FXYD6, GAS1, GPA33, GPRASP1, GPT, GREM1, GRP, GRTP1, GYPC, HAND2, HOPX, HOXA4, HOXA5, HSD11B2, HSPB1, HSPB2, HSPB6, HSPB7, HSPB8, IGF1, IGFBP6, INMT, INPP5J, IQGAP2, IRAG1, ISLR, ISM1, JPH2, KCNMA1, KCNQ1, KRT23, LAYN, LDOC1, LETM1, LGALS1, LIMS2, LIPF, LMOD1, LRBA, MAB21L2, MAMDC2, MAP1B, MEOX2, MET, MFAP4, MGP, MICU3, MOGAT2, MRGPRF, MSRB3, MXRA8, MYB, MYL9, MYLK, MYO15B, MYO5C, NAP1L2, NAP1L3, NDN, NEGR1, NEXN, NGFR, NPTX1, NRXN3, NUPR1, NXPH3, OGN, OLFML3, OMD, OPLAH, PAQR8, PARP4, PDGFRL, PDLIM3, PDLIM4, PDX1, PDZRN3, PDZRN4, PENK, PFKFB2, PGM5, PIGR, PIP5K1B, PLCB3, PLEKHH1, PLEKHS1, PLN, PPP1R12B, PPP1R14A, PPP1R16A, PPP1R3C, PRELP, PRICKLE2, PRKAA2, PROM2, PRR15L, PRUNE2, PTGIS, PYGM, RAB11FIP4, RAMP1, RARRES2, RAVER2, RBM47, RBP4, RBPMS2, RERG, RGMA, RGS4, RNF150, ROR2, RPS6KA1, RRAD, RSPO3, SACK1G, SCN7A, SCRG1, SEC23B, SERPINA1, SERPINF1, SERPING1, SFRP1, SFRP2, SFRP4, SGCE, SLC22A23, SLC25A15, SLC35A3, SLC37A1, SLC45A4, SLC52A3, SLC5A1, SLC9A1, SLCO4A1, SLIT2, SMOC2, SMPD3, SNCG, SOD3, SP6, SPARCL1, SPOCK1, SRPX, SSC5D, SSPN, STMN2, STON1, SUSD1, SYNC, SYNM, SYNPO2, SYT13, TAC1, TAGLN, TCEA2, TCEAL7, TGFB1I1, THBS4, TJP3, TMEM125, TMEM171, TMOD1, TNFRSF11A, TNS1, TPM2, TPRN, TSPAN2, TUBA1A, TUBB6, TWIST2, UCHL1, VIPR1, ZCCHC24, ZFPM2, ZNF367
